Gene lists read by software from the paper's tables and supplementary files (Rummagene). Names were converted to human gene symbols, whatever the organism studied; row order is not kept.

Genes (88): TEAD1, ATRNL1, LARP4B, PPP1R12A, MAVS, KCNE1, AFAP1, ADAMTSL3, PRKD3, TRMT13, ZNF121, STON2, EXPH5, KLHL11, RBM33, UTRN, LRRN1, CDK19, ITGA1, RREB1, LPAR1, RNF213, ZNF649, MTCL1, RNF19A, CLASP2, TUT7, ASB3, LDLRAD4, TBC1D12, SLC35F5, NR6A1, IGF1R, STARD13, GXYLT2, STK38L, PNISR, RO60, PGBD4, FNIP1, CHD9, HIC2, KCNH7, KLHL24, CLSPN, TMF1, PDZD2, FMN1, ZNF700, BTN2A2, FLRT3, FAT3, ZNF875, FLRT2, MAN1A2, ANKRD50, CADM1, CBFA2T2, GPATCH2L, MPHOSPH9, LPP, RALGPS2, CENPC, ACAD9, EXOC8, HIF1AN, NISCH, ASH1L, PIAS2, DDX17, RGS7BP, FLVCR1, PPP1CB, RAD51B, FRYL, ATRX, GDAP1, CCDC142, CNTN3, ZZEF1, TEP1, ZNF28, MRE11, CPEB3, QSER1, SLC44A1, TULP4, SEC62
Column: mmc11.xlsx-1st_Phase-Table_S10_miR-101-3p_and_miR-9-5p_mRNA_target_associations_with_first_phase_insulin_secretion

Genes (84): TULP4, CHD9, FAT4, PRKD3, HIF1AN, ARHGEF7, EXOC8, CADM1, CNTN3, KCNE1, ZNF700, SEPTIN11, FMN1, TBC1D12, ATRNL1, GDAP1, BTBD3, KLHL24, RALGPS2, QSER1, MAVS, RNF213, IGF1R, SLC35F5, CFL2, ZNF28, LDLRAD4, KLHL11, STON2, ANKRD17, BTN2A2, ALDH1L2, TAF1A, STK38L, CBFA2T2, TRIM66, HIC2, TEP1, NISCH, KCNAB3, MRE11, MAN1A2, RREB1, FLRT3, CLSPN, ITGA1, PDE7B, RGS7BP, STARD13, PGBD4, PPP1CB, FLVCR1, SORL1, NR6A1, DDX17, FRYL, LARP4B, GPATCH2L, PIAS2, ARID2, EXPH5, ANK3, RBM48, GXYLT2, TUT7, UTRN, ADAMTSL3, RNF19A, FSD1L, IFT80, LPAR1, ZNF649, HIPK2, CDK19, CCDC142, RAD51B, FAT3, ZZEF1, ACAD9, LPP, CPEB3, BIRC5, NSD1, TMF1
Column: mmc11.xlsx-2nd_Phase-Table_S10_miR-101-3p_and_miR-9-5p_mRNA_target_associations_with_second_phase_insulin_secretion

Genes (108): TEAD1, ZNF649, TEP1, RBM33, IGF1R, STK38L, ZZEF1, ATRX, FNIP1, RAD51B, PPP1CB, STON2, RREB1, FAT4, TRIM66, RBM48, ITGA1, FLVCR1, PDZD2, ACAD9, FMN1, ANK3, PIAS2, HIPK2, ZNF875, SEC62, PDE7B, MAN1A2, LARP4B, LPP, GXYLT2, KCNAB3, IFT80, PNISR, KCNE1, ZNF700, FLRT3, LDLRAD4, NISCH, CADM1, CPEB3, STARD13, CNTN3, BTBD3, RNF213, QSER1, UTRN, SLC44A1, PGBD4, ANKRD50, NR6A1, FSD1L, TBC1D12, TRMT13, CBFA2T2, SEPTIN11, ANKRD17, FAT3, CCDC142, ADAMTSL3, TUT7, HIF1AN, DDX17, AFAP1, MPHOSPH9, ATRNL1, EXOC8, ZNF28, GPATCH2L, ZNF121, HIC2, MRE11, CFL2, EXPH5, RO60, MTCL1, ARHGEF7, ALDH1L2, CENPC, FLRT2, CHD9, TAF1A, TULP4, NSD1, RGS7BP, KCNH7, SLC35F5, PRKD3, LPAR1, LRRN1, ASH1L, KLHL11, BTN2A2, GDAP1, RALGPS2, CLASP2, CDK19, FRYL, MAVS, CLSPN, ARID2, ASB3, BIRC5, RNF19A, KLHL24, TMF1, PPP1R12A, SORL1
Column: mmc11.xlsx-Beta_Cell_expression-Table_S10_Expression_of_miR-101-3p_and_miR-9-5p_target_mRNAs_in_a_pancreatic_beta_cell_single-cell_sequencing_dataset_of_ND_and_T2D_donors

Genes (105): PPP1CB, HIPK2, PPP1R12A, MRE11, DDX17, AFAP1, MAN1A2, KLHL11, EXOC8, TRIM66, STON2, NISCH, ZNF28, HIF1AN, ARID2, FLVCR1, CHD9, FMN1, GXYLT2, LARP4B, CLASP2, IGF1R, CDK19, KCNH7, RNF213, UTRN, ANKRD17, CENPC, LDLRAD4, FNIP1, NR6A1, FLRT3, PIAS2, BIRC5, PGBD4, PDE7B, PRKD3, PDZD2, RO60, IFT80, ZZEF1, GPATCH2L, CCDC142, EXPH5, RALGPS2, NSD1, SEPTIN11, PNISR, TULP4, MTCL1, FAT4, QSER1, LPAR1, MPHOSPH9, RREB1, FRYL, TRMT13, ZNF700, FSD1L, TAF1A, ITGA1, TEAD1, LPP, STK38L, RBM48, ANKRD50, SLC44A1, FAT3, STARD13, GDAP1, SLC35F5, RBM33, LRRN1, TUT7, ASH1L, ZNF875, ANK3, ALDH1L2, RGS7BP, HIC2, KLHL24, ZNF649, CNTN3, ARHGEF7, ATRX, TMF1, MAVS, RNF19A, TEP1, ATRNL1, KCNAB3, TBC1D12, CADM1, CBFA2T2, SORL1, BTN2A2, ACAD9, SEC62, ZNF121, RAD51B, BTBD3, CLSPN, ADAMTSL3, CPEB3, CFL2
Column: mmc11.xlsx-Beta_Cell_expression-Unnamed_4

Paper: PMC12721147
